Paper: PMC5291201
Gene lists read by software from the paper's tables and supplementary files (Rummagene). Names were converted to human gene symbols, whatever the organism studied; row order is not kept.

Column: ddw283.nxml--Nearest_Gene
Caption: mQTL were acting in cis. The results for this analysis can be found in **Table 5**  Conditional analysis of low frequency variants collapsed by CpG island and shore regions with single variant mQTLNearest GeneC2orf80SLC32A1PPP2R2ALMF1RAB4BNUP210MYT1LCARS2BOCBARHL2
Genes (10): ZNF623, PFKL, EVA1A, PLA2G1B, SLC39A10, CLDN15, NRXN2, MXRA8, SPTBN2, RFT1

Column: ddw283.nxml--Single_Variant_mQTL_results
Genes (10): C2orf80, LMF1, RAB4B, SLC32A1, MYT1L, PPP2R2A, NUP210, BARHL2, CARS2, BOC
